Paper: PMC3922196
Source: Rummagene, which extracts columns of genes from supplementary tables. Genes are given as human symbols even where the study used another organism, and not in the table's order.

Column: v1.xml-Table_I-Gene
Genes (27): CSMD2 CNTNAP2 PTPRD NRXN1 ASTN2 ITGB8 CNTN5 DAB1 CNTN4 CTNND2 CTNNA2 CLSTN2 PTPRM TRIO CTNNA3 ROR1 CSMD1 LRP1B DSCAM LINGO2 SEMA3C ANKS1B CDH13 CNTN6 NRG1 ADGRB3 SGCZ

Column: v1.xml-Table_II-Gene
Genes (23): SLC9A9 SERPINA1 AKAP13 PRKG1 FHIT CHN2 RYR3 DGKB UST CAMK1D FGF14 SLC24A3 GALNT18 SERPINA2 DAPK1 ABCC4 ST6GALNAC3 GPR39 LARGE1 XKR4 GRM7 PDE4D CAPN13
